Paper: PMC10705393
Gene lists read by software from the paper's tables and supplementary files (Rummagene). Names were converted to human gene symbols, whatever the organism studied; row order is not kept.

Column: media-7.tsv--Gene_Name
Caption: curated the final set of protein-coding and pseudogene copies for each of these genes (**Additional Fille 5**)
Genes (5): BPY2 DAZ1 PRY RBMY1A1 VCY

Column: media-2.xlsx-S34_ddPCR_conditions-Table_S34_Sequences_and_annealing_temperature_of_newly_designed_primers_used_in_ddPCR_for_gene_copy_number_analysis
Caption: MYA20,28, respectively (Fig. 1A). The studied species differ in their dispersal and mating patterns29 (**Table S1**)
Genes (6): DAZ1 PRY RBMY1A1 RPP30 SRY VCY

Column: media-2.xlsx-S37_Gene-specific_selection_te-Table_S37_Results_of_selection_tests_for_X-generate_A_and_ampliconic_B_Y_chromosome_genes
Caption: MYA20,28, respectively (Fig. 1A). The studied species differ in their dispersal and mating patterns29 (**Table S1**)
Genes (18): AMELY BPY2 DAZ1 DDX3Y EIF1AY KDM5D NLGN4Y PRY RBMY1A1 RPS4Y1 RPS4Y2 SRY TBL1Y TMSB4Y USP9Y UTY VCY ZFY
